Paper: PMC12509398
Gene lists read by software from the paper's tables and supplementary files (Rummagene). Names were converted to human gene symbols, whatever the organism studied; row order is not kept.

Column: 12903_2025_6943_MOESM3_ESM.docx-0-
Genes (19): FAU, HTR1E, PSMD1, RPS13, RPS15, RPS16, RPS17, RPS18, RPS19, RPS20, RPS21, RPS23, RPS24, RPS25, RPS26, RPS27, RPS28, RPS29, RPS5
